Gene lists read by software from the paper's tables and supplementary files (Rummagene). Names were converted to human gene symbols, whatever the organism studied; row order is not kept.

Genes (116): CCNG2 CPO DOLK RNF11 EMG1 CDC45 CCL20 MGAT1 FHIP1B COMMD5 CEP85L STPG4 CCND3 SUSD6 POFUT1 LONRF2 TBC1D7 EED STRIP1 EPHA4 ZFHX4 CDC26 DTD2 EIPR1 KCNK12 ANG GNAT2 CAPN2 GPR32 CRMP1 PTCH1 PLA2G4D AMOT SEC13 DENND11 COX7A2L ADAM23 GCLM PACS1 SNIP1 DDX39A TUBB2B AFMID CLTA PTGES G3BP1 SLC31A1 FNIP2 MEIKIN NARF P4HB SEMA6D GLRX2 FMNL1 IMPG2 ARRDC2 ARMC5 NDUFB6 ANKS4B IL2RA GPKOW TDO2 IER2 DNAAF5 PPRC1 KLF17 DSG1 ACTG2 ATN1 RNPEP SNAPC2 SLC25A3 ACTA2 TCF7L1 WIPF2 XPNPEP3 HBEGF RAD1 CCN2 H1-4 RNF141 PLAC8 EXOSC3 ZFYVE19 MEIG1 ALYREF VWA8 SPMIP4 MDC1 SMUG1 CACNG7 SYNGR3 DAP3 MIDEAS ZNF574 TDG RTN4 MED16 METTL22 DNAJC22 DHRS7B SNAI1 H2BC3 PABPN1L PSMD3 PLK2 TSPAN1 PCNX2 H1-3 MON1B CALB1 SLC35B2 AUNIP QDPR RPL22 IPMK
Column: Table10.XLSX-GO_enrichment-Gene_name
Caption: Click here for additional data file

Genes (59): DSG1 SLC31A1 GNAT2 WIPF2 CACNG7 CLTA POFUT1 PLK2 RPL22 GCLM QDPR ARMC5 PTCH1 CDC26 CCN2 AFMID SEMA6D FNIP2 MGAT1 SYNGR3 H2BC3 TDG MEIG1 IPMK NDUFB6 H1-4 TDO2 ATN1 CALB1 RTN4 PTGES RAD1 ACTA2 HBEGF TUBB2B AMOT MED16 ACTG2 ALYREF CCL20 P4HB SNAI1 IL2RA PLA2G4D SMUG1 EMG1 EXOSC3 PABPN1L CCND3 SEC13 PSMD3 TBC1D7 COX7A2L CDC45 DOLK EPHA4 TCF7L1 CAPN2 CCNG2
Column: Table10.XLSX-KEGG_enrichment-Gene_name
Caption: Click here for additional data file

Genes (13): TSPAN1 FOXG1 DUSP5 IL6R KCNK12 TRIM35 MDC1 GAPDH APOA1 ETNPPL DRAM2 CDC26 LAMC3
Column: Table1.DOCX-0-Gene_symbol
Caption: Click here for additional data file

Genes (359): TMSB10 TNFRSF6B VCP LMTK2 CRADD NECTIN2 TM2D3 GLA MFSD2A CCNB1 SLC39A8 PTGES3 IFI30 SNIP1 ANKS4B UNC5B CYB5B WEE1 PIP5K1A TPM3 FXR2 IFT43 LGSN FBXL3 ADIPOR2 SLC9A1 SIRT1 GEMIN7 CXorf65 UTP3 AP1S2 TBCC CDC20 DHX29 SLC25A36 TIPRL NSDHL KBTBD2 UBQLN2 RALY EIF4A2 BAMBI CHEK2 BAZ1A TOB2 ZBTB26 TAF6 IMP4 PDCD7 TMEM165 ATG101 CMTM6 TNFRSF12A PPP1R15B DDIT3 BCCIP INPP5K MIDN PHF13 DYNC1LI1 BUD23 RGS6 CFAP20 XPNPEP3 ERBB3 DSG1 TLR3 MCAT PRDX4 OSR1 SREK1 DNASE2 PIGH PTMA BCAS2 P4HB ETHE1 PCDH18 FNIP1 HEMGN RAB43 SRSF12 MRI1 TMEM65 PRKCA ELL2 UBC ZNF654 ZBTB35 TSEN54 ZNF263 SPOCK1 DDX59 XKRX DOHH IRAK1BP1 TSPAN14 PSMD6 NUP88 ILF3 CLSPN FICD H2AZ1 LLGL2 SELENOS RASL11A PRMT5 FOXG1 EXO5 IL10RB YRDC PROKR1 HSCB SPTLC2 NDUFA6 PRLHR NCAPG2 KRT10 TOE1 AIP DNPEP SERTAD1 LRRC47 CAP2 PGRMC1 MRPL16 RPP25 KCND3 YIPF2 EXOSC1 TFPT OPALIN MPI YTHDF2 TGFB1I1 BBS7 PHLDA2 NOSIP SHOC1 CDK5 RWDD4 SLC26A3 MYBBP1A AQP11 LMO4 SYF2 SLC30A1 NKX2-2 CDC37L1 CCND2 SRSF4 RPRD1B TOB1 EMX2 KLHL13 KDM5C ADIPOQ VGLL2 NOB1 PQBP1 KLF3 DDX51 DHTKD1 SLC35B2 DIS3 RNF19A ANG BRPF3 PLA2R1 PTGER3 PSPC1 SLC12A2 HSPA5 ABAT MEX3C TOX4 GRWD1 RMC1 OLIG3 SRSF7 UBL7 NUMA1 GPR149 ZBTB43 CDV3 MT2A CERS3 SLC31A1 C1orf52 CHD1 B3GNT2 GCG BNIP2 FAM185A ILKAP SLC39A3 TET1 NSFL1C CACYBP CPEB2 SRXN1 NEURL1 DOCK6 FZD7 RRBP1 SETD1A SETD2 PPARGC1B DUSP5 MTLN PELP1 TRERF1 CASP3 LIN54 PGRMC2 EIF2B4 AAR2 ABI1 USP29 WRAP73 KLF17 ETNK1 SRSF6 IFNGR1 RNF11 LYZ NRF1 DCUN1D3 ZNF18 PCDH9 BRF2 PERP ZNF304 NFYA PLAC8 EMG1 NOX3 ZNF639 SLC30A7 DNAJB1 HSD17B14 BCAP31 DHX37 CTSV CPEB4 RAB35 BUD31 TRIM35 GRID1 CERS6 TMC4 DHX15 GM2A PRMT2IP PPP1R16B KPNA4 LCAT SURF2 MKRN1 GATAD2A PTH2 UBXN6 MIS12 DNAH9 NCKAP1 PRL MTRF1L FHL3 DBR1 PML TMEM244 ZNF668 KLF10 EMP3 S100A10 RBM5 ALKBH1 CTNNBL1 SPRTN MAL2 PLPP5 PTPN12 PEX16 WDFY2 SALL4 KLF9 TRIM17 CHCHD4 CRABP2 SFXN4 TFAM YAF2 KPNB1 PCBP3 PRKAG2 GALP UBE2J1 ACAA2 TMTC4 BECN2 CAPG POLR2E SFPQ LAMC3 LPIN1 TGIF1 DRAM2 EGF CCL2 PTRH2 REPS1 FSAF1 SUPT4H1 ZNF789 OPN5 BTN2A2 PSRC1 GDNF NUDT22 CHST3 PPP2R1A DPY19L1 TFIP11 TSPAN9 SIPA1L2 TIMM50 CDC45 ATG3 EGFL8 CCSAP VPS16 FLII TCF3 JMJD6 PRDX5 ZC3H18 RCL1 REEP6 RPS19BP1 NHERF1 ALDH2 UNC5C HYCC1 RETSAT SLC26A7 UBB TUSC3 SIMC1 IL6ST CDKN1C RBM42 CDK9 JPH1 DGKG CARHSP1 FBXL15 ZIM3 LRRC42 DIPK2A
Column: Table12.XLSX-GO_enrichment-Gene_name
Caption: Click here for additional data file

Genes (166): SELENOS ETNK1 SPTLC2 PQBP1 CPEB2 NUDT22 EGFL8 PLPP5 ABAT UBXN6 PRKCA RAB35 POLR2E PTGER3 FZD7 ATG101 SLC26A3 CDKN1C SLC9A1 P4HB DDIT3 CASP3 DYNC1LI1 LAMC3 TFAM SRSF7 NKX2-2 H2AZ1 AIP CERS6 ATG3 MPI BUD31 PTH2 KLHL13 ACAA2 FBXL3 INPP5K SETD1A ADIPOQ UNC5B MCAT TLR3 EXOSC1 LLGL2 TPM3 GEMIN7 DIS3 CPEB4 PRKAG2 TAF6 EGF TOB2 WEE1 ETHE1 DSG1 UBB CXorf65 IL6ST UBE2J1 TOB1 DNAJB1 PERP GLA PPP2R1A B3GNT2 PELP1 TUSC3 NHERF1 UBQLN2 SIPA1L2 TNFRSF12A ADIPOR2 PSMD6 CDC45 CRADD DUSP5 CHST3 TGIF1 SYF2 SLC26A7 KLF3 UNC5C LCAT EIF4A2 MRPL16 CDC20 LPIN1 PIP5K1A SRSF6 SRSF4 CHEK2 PRMT5 ZIM3 RCL1 RRBP1 UBC GM2A KRT10 PEX16 NSFL1C SLC12A2 EXO5 PTGES3 GRID1 RETSAT SLC31A1 AP1S2 IMP4 IFI30 BCAP31 DHTKD1 MRI1 EMG1 CTNNBL1 SIRT1 PIGH TCF3 NOB1 PLA2R1 HSPA5 CCND2 SETD2 RPP25 ALDH2 DNAH9 KPNB1 PPARGC1B BAMBI FOXG1 NFYA DGKG IL10RB IFNGR1 TNFRSF6B DNASE2 NRF1 CTSV FNIP1 GCG PRL VCP NECTIN2 CERS3 ERBB3 NCKAP1 CACYBP SLC39A8 CCNB1 BCAS2 PRDX5 SLC30A1 MT2A CCL2 CDK9 LYZ NSDHL DHX15 CDK5 ZNF304 PML LIN54 NDUFA6 NUP88 FXR2 PRLHR
Column: Table12.XLSX-KEGG_enrichment-Gene_name
Caption: Click here for additional data file

Genes (300): CAMSAP3 HYOU1 TIMP2 FBXO11 ATG4C POLI CMKLR2 CHRNA3 LY75 PCLAF PRSS23 FCGR1A ZNF146 PLEKHG4 PLEKHF2 RRP12 NABP1 ZNF646 USP44 AIF1 MT2A SLC16A8 TAF7L TAGLN ZDHHC2 PLA2G12B CLU LSMEM1 NDRG2 CDC42EP3 RSPO2 TLCD3A PHF3 NEDD1 CD86 MRS2 SUOX ETF1 STAU1 ATP6V0D2 GNG10 ZNF536 LEPROT CHGB PGM5 PRPF19 CRBN LRRC59 DNAI3 GGA1 FXYD6 ZDHHC5 GIPC2 ZNF322 MAGI1 PDXDC1 RHCG GALM MFSD1 NTRK3 FBLN2 IL6R TRAPPC14 RAB4A CTSC AMOTL2 KIT NOL4L ANKRD10 PDGFRA SPTBN1 NT5DC2 S100A4 CAPZA2 H2BC3 EXOC4 NOX3 CHODL SERPINB5 ZNF277 CYP51A1 SERPINH1 PXN KCNAB1 SLC30A1 ETNPPL SLC30A3 RBPMS2 CAP1 FANK1 LENG8 WDR4 SCFD1 UPRT CD40 NR1I3 TGM2 VGLL1 NLRP9 AKR1A1 CIDEB UPK3A CD274 SMURF1 ADK SPX UBE2L6 FGFR4 ARHGEF37 RNF7 UNC5C SPATA6 CD52 PRSS12 FN1 ONECUT2 PAX6 PLSCR1 CSKMT HDHD2 TMEM244 CCND1 DCXR LZTS1 OXT RECK GUCA2A PXYLP1 KYAT3 DDR2 MAD2L1 VPS26A PKIB SPACA6 SLC5A6 CCNC TSHB FGD1 MASP2 GPR37L1 CACNB2 ARHGAP29 TM6SF2 SERPIND1 GJB1 VNN1 ANGPTL1 FSCN2 ANKMY2 TST PSMB9 TEK NPPB RAB18 ECHDC2 MREG SNX16 AP2A1 HNF4A NRBF2 NUS1 FREM2 TFPI2 TIPARP SCARB1 UBE2V1 RANBP9 DUSP6 MICAL2 RAB6B UBE2J1 ACSL5 MMP2 DAGLB SLCO2B1 DACT1 SNX20 PKIA AARS2 AK4 ZNF331 SUSD2 SLC49A4 DUSP5 SEPTIN6 MARCKSL1 TRNT1 PYROXD1 SDCBP IL6 LAMC3 DNAH2 PHF1 LZTR1 PDGFC SLC2A9 RBM18 B2M ESRP2 ATF3 SLC1A5 CYP39A1 HEPACAM SRP54 SLC34A2 SYNE3 GSC TMEM259 RCN2 SLC7A9 CCNG1 ISYNA1 TNNC1 CHST9 UNK PHKA2 SEMA3A TCP11 ARID5B HBE1 APOE GTF2H5 EPHA4 ANKS4B TRAPPC6B GTF3C6 TRIM29 KLHDC4 NXT2 SMPDL3A PLCG1 ESPN CAB39L PRAM1 LIPH GPRC5B CDIP1 FABP5 RNF19A STX7 ARPC5 PLEKHH1 TIMD4 CLIC6 EFHD1 CDKN1B MAPK6 COL18A1 PGAM1 PEX5L ANXA1 TSPAN1 IGFBP3 CCDC172 DPF2 ATP9B NOA1 ADGRD1 GNG3 ADA RAD23A CRYAB SELENOS SPTSSA ACTR10 TIMP1 ZNF827 MRPS10 FBLN1 LIMS2 ANKRA2 ALB ZFP82 CYP1A1 PPP1R9A MYO1A C14orf119 SPAG4 FLNB PEX11A CA4 WFDC1 HNF1A CDK7 PRKN SIRAL1 GCNT3 CDH2 APOC3 HPGDS NISCH APOA1 PPP1R3C CYP19A1 ACKR3 APOBEC2 MOCS2 PPP1R14A FCHSD2 VGLL3
Column: Table14.XLSX-GO_enrichment-Gene_name
Caption: Click here for additional data file

Genes (138): CYP1A1 UPRT CCND1 SERPIND1 UNC5C CACNB2 CDKN1B NR1I3 ATG4C PHKA2 SMURF1 ALB CDH2 FCGR1A PPP1R14A TGM2 GCNT3 DAGLB EPHA4 HPGDS PLA2G12B SLC30A1 HNF4A PRKN MASP2 SERPINB5 AKR1A1 SLC1A5 MT2A DUSP6 ZFP82 SLC5A6 B2M UBE2J1 PAX6 MAPK6 SLC7A9 TSHB KYAT3 ZNF331 UBE2L6 MARCKSL1 PPP1R3C H2BC3 RAD23A FGD1 HYOU1 RAB4A FGFR4 TST CA4 AP2A1 RSPO2 CD86 PKIA PSMB9 APOE TEK FLNB PLCG1 COL18A1 TRNT1 PRPF19 RECK CCNG1 GTF2H5 DCXR PEX11A CAPZA2 NXT2 VNN1 VPS26A PGAM1 SEPTIN6 KIT SUOX CLU CYP51A1 RNF7 LAMC3 APOA1 CYP19A1 CRYAB TIMP1 PDGFRA GALM CD274 HNF1A NTRK3 MRPS10 GNG3 FABP5 AARS2 ETF1 ACKR3 NRBF2 ETNPPL SRP54 CYP39A1 ATP6V0D2 OXT ARPC5 GGA1 ADK SEMA3A PDGFC SLC34A2 CTSC AK4 TNNC1 TAF7L IL6R MAGI1 STX7 GNG10 CDK7 PEX5L ADA POLI APOC3 DUSP5 MMP2 DNAH2 MAD2L1 SELENOS NUS1 NPPB IGFBP3 UPK3A CD40 FN1 ACSL5 CAB39L AMOTL2 IL6 CHRNA3 MOCS2 SCARB1
Column: Table14.XLSX-KEGG_enrichment-Gene_name
Caption: Click here for additional data file

Genes (11): TXNL4B MYSM1 GIN1 SLC31A1 NNT POGZ SMARCAD1 LARP7 FAR1 ACIN1 MYEF2
Column: Table9.XLSX-2-cells-Unnamed_6
Caption: Click here for additional data file

Genes (6): SLC7A8 GIN1 PAIP1 FAR1 DHODH SLC31A2
Column: Table9.XLSX-2-cells-Unnamed_19
Caption: Click here for additional data file

Genes (43): BMF KLHL8 ZSCAN26 WARS1 PRDM4 ISYNA1 TEAD4 CDAN1 CYRIB KRT8 PCYT1A FTSJ3 ECM1 SRRM2 ITSN2 GDF9 FBXL5 ACTB TSEN34 ATRX LYST NUP88 CCAR1 LTN1 NRF1 YWHAZ ARFGEF1 DMXL2 RBM47 OSTF1 UBE2K TSPAN1 TRMT11 TMEM50A ZNF32 PHF1 ABCF3 HYCC2 CD247 DDX59 KIF20B TADA2A RPRD2
Column: Table9.XLSX-blastocysts-Unnamed_6
Caption: Click here for additional data file

Genes (35): ZNF239 CDAN1 CD247 DDX59 YWHAZ ACTB ZSCAN31 ITSN2 PHF1 NUP88 SRRM2 ARFGEF1 TADA2A PRDM4 LURAP1 NRF1 LTN1 TRMT11 CYRIB LYST KRT8 TEAD4 RBM47 FGF16 KLHL8 PANK1 PCYT1A CARNMT1 SSBP4 EIF2AK4 TSEN34 RPRD2 EIF2B5 STRADA AFF4
Column: Table9.XLSX-blastocysts-Unnamed_19
Caption: Click here for additional data file

Paper: PMC8718616
